Paper: PMC5384222
Source: Rummagene, which extracts columns of genes from supplementary tables. Genes are given as human symbols even where the study used another organism, and not in the table's order.

Column: srep46311.nxml--UCSC_RefGene_Name
Caption: subjects, 10 were hypermethylated, and 21 were hypomethylated in obese compared to lean children (**Table 2**)  Differentially methylated CpGs in obese childrenDLGAP4COL6A1CHORDC1ARHGEF7ADMTLE2HIST1H2BG;HIST1H2AESTARD4C7orf20NADSYN1MARCH3DPYDFBXW9
Genes (12): ADM ARHGEF7 CHORDC1 COL6A1 DLGAP4 DPYD FBXW9 GET4 MARCHF3 NADSYN1 STARD4 TLE2

Column: srep46311-s2.xls-supp-Unnamed_2
Caption: Supplementary Dataset
Genes (68): ACVR2A ATP2C2 CBFA2T3 COL1A1 COL6A1 COX6B1 CYBA CYP26C1 DACT2 DIP2C DLGAP4 DNAH10 DOP1B DSCAML1 EBF2 EFCAB12 EPHB4 FAT2 FBN2 FLOT1 GAREM1 GET4 GMDS GMPS GPR149 HDAC4 HLX HSPA4 ID4 ITPR3 KCNIP4 KRT82 LENG8 LMX1A LRRC74A MED12L MTSS2 NEU1 NKX6-2 NMUR1 NXPH4 P4HB PRKRIP1 PSTK RAB3D RADIL RASL11B RPA2 SACK1H SAMM50 SEMA5A SH3GL1 SHANK1 SLC7A14 SPR STARD4 STK32C TAX1BP3 TEKT5 THOP1 TM4SF19 TMEM45B TNXB UVSSA WNT10A WNT3 ZNF766 ZP1
